Paper: PMC10599039
Gene lists read by software from the paper's tables and supplementary files (Rummagene). Names were converted to human gene symbols, whatever the organism studied; row order is not kept.

Column: 12920_2023_Article_1679.nxml--AIFM1
Caption: of this study was exhibited in the flow chart (Fig. 1). We already obtained **2**  List of 32 DEGs with 0.9 interaction score between EC tissue and normal endometrial tissue in TCGAPDIA4PPP1CAPPP1R15ASDF2L1THBS1TRIB3XBP1
Genes (7): ATF3, AUP1, BAK1, BAX, BCL2, CALR, CAV1

Column: 12920_2023_Article_1679.nxml--CLU
Genes (7): CREB3L2, CREB3L3, CXCL8, DERL3, DNAJC10, EDEM2, EIF2AK1

Column: 12920_2023_Article_1679.nxml--ERN2
Genes (7): HM13, HYOU1, ITPR1, LRRK2, MANF, MAP3K5, P4HB

Column: 12920_2023_Article_1679.nxml--PDIA3
Genes (7): PDIA4, PPP1CA, PPP1R15A, SDF2L1, THBS1, TRIB3, XBP1
